Source: Rummagene, which extracts columns of genes from supplementary tables. Genes are given as human symbols even where the study used another organism, and not in the table's order.

Genes (258): AASDHPPT, ABCF2, ACSS2, ACTC1, ADAT1, ADM, AIMP2, ALDH4A1, ALDOC, ALKBH5, AMH, ANG, ANGPTL4, ANKRD37, ANKZF1, ANLN, ANP32E, AP3M2, ARHGEF6, ARPC5, ASF1B, ATF3, ATP2A3, ATP6V0A2, BHLHE40, BLVRB, BOP1, BRCA1, BRD3, CA2, CA9, CAV1, CCND1, CCNG2, CCT3, CD109, CDC7, CDKN1A, CDKN1B, CENPA, CENPF, CHKA, CIAO1, CLK3, COL15A1, COL4A5, COQ2, COXFA4L2, CRYAB, CSRNP1, CTNS, CTSO, CXCL12, DDIT3, DDR1, DDX19A, DOLK, DPP4, DST, DUSP1, DUSP4, DYRK1B, EBNA1BP2, ECE1, EEF1E1, EGR1, EHD2, EIF1AX, ENO2, ENPP1, ERICH1, EWSR1, EXOSC2, EXOSC4, FAM86B1, FANCI, FASN, FEN1, FERMT1, FIRRM, GADD45A, GADD45B, GINS2, GINS3, GLYR1, GMNN, GPD1L, GRB10, GRSF1, GSTA4, GTF2E1, H2AC6, H2AJ, H2AX, HEATR3, HIF1AN, HIGD1A, HMBS, HMOX1, HOMER1, HSPA1B, HSPA4, HSPH1, ID3, IDE, IDH3A, IER3, IKBIP, IL1A, ILRUN, INHA, INSIG1, KDELR3, KIF4A, KLC2, KLF10, KLF6, KLHL36, KRT15, L1CAM, LAMA5, LARS2, LETM1, LGALS1, LMO7, LOX, LPCAT3, LRP1, LSS, MAFB, MAFF, MAGT1, MAP2K6, MAP3K11, MAPKAPK2, MCM3, MCM5, MED10, MELK, MRPL46, MSMO1, MT1A, MT2A, MTHFD1, MTNAP1, MVD, NAMPT, NAPA, NCAPD3, NDRG1, NECAP2, NEDD4L, NEK6, NETO2, NFIL3, NFKB1, NFKBIA, NIP7, NOP56, NRP2, NUP160, NUP188, NUP85, OIP5, OLFML2A, ORC6, OSTM1, P4HA2, PBK, PDSS1, PFKFB4, PHB1, PIK3IP1, PIM3, PIN4, PKMYT1, PLAGL2, PLOD1, PNO1, POLA2, POLE2, POLR2L, POLR3K, POMT2, PPARD, PPP1R15A, PPP4R1, PSEN2, PSMA4, PSMD1, PSMD9, PSME3, PSMG1, QRSL1, RAD51AP1, RANBP1, RASGRP1, RCC2, RCL1, RFC3, RFX3, RNASE4, RNASEH1, RNF19A, RPL9, RRAGD, RRM2, RRP15, RRP1B, RRS1, RUVBL1, S100A10, SCD, SCNN1B, SEH1L, SERGEF, SIK3, SLC1A4, SLC25A20, SLC2A3, SLC30A1, SLC30A9, SLC35B1, SLC35C1, SLC3A2, SLC5A6, SLC7A5, SNRPD1, SNX4, SRSF7, TAF9B, THBD, TIMP1, TIPARP, TLCD3A, TMEM45A, TNFSF9, TOE1, TP53, TPM1, TRIP13, TSEN2, TSNAX, TUBG1, TXNIP, TYMS, UGCG, URB2, VEGFA, VRK1, VWA1, WDR4, WSB1, ZFP36, ZMPSTE24, ZNF292, ZWILCH, ZWINT
Column: aging-12-103626-s001..xlsx-Supplementary_Table_1-Supplementary_Table_2_The_list_of_259_GBM_specific_hypoxia-related_genes_HRGs
Caption: were determined as the GBM-specific HRGs, which were selected for further analysis (Figure 1C, **Supplementary Table 2**)

Genes (166): A2M, AASDHPPT, ABCB1, ABCB6, ABCF2, ABCG1, ACAP1, ACAP2, ACAT2, ACER2, ACER3, ACOT7, ACOX2, ACSL3, ACSL4, ACSL5, ACSS2, ACTC1, ADAM10, ADAR, ADAT1, ADD3, ADIPOR2, ADM, ADORA1, ADORA2B, AFF1, AFF4, AGL, AGPAT2, AGTRAP, AHNAK2, AIMP1, AIMP2, AJUBA, AK2, AK3, AK4, AKAP12, AKAP8, AKT1, ALDH1L2, ALDH3A1, ALDH4A1, ALDOA, ALDOC, ALKBH5, ALPL, AMD1, AMDHD2, AMH, AMOTL2, AMPD2, AMPD3, ANAPC10, ANAPC16, ANG, ANGPT2, ANGPTL4, ANGPTL6, ANKRD1, ANKRD17, ANKRD37, ANKRD44, ANKRD9, ANKZF1, ANLN, ANP32A, ANP32E, ANPEP, ANXA4, AOX1, AP2B1, AP3M2, APBA3, APEX1, ARHGAP15, ARHGAP19, ARHGAP8, ARHGDIA, ARHGEF1, ARHGEF2, ARHGEF6, ARIH2, ARL1, ARL6IP5, ARL8B, ARMC6, ARNT, ARPC1A, ARPC3, ARPC4, ARPC5, ARRB1, ARRDC3, ARTN, ARX, ASB15, ASCC2, ASF1B, ASNS, ASPH, ASPSCR1, ATF1, ATF3, ATF4, ATF7IP, ATG14, ATG9B, ATIC, ATM, ATP13A3, ATP1B1, ATP1B3, ATP2A3, ATP5MJ, ATP6V0A2, ATP6V1A, ATP6V1G1, ATP7A, ATP8A1, ATXN1, ATXN2L, AUP1, B3GNT4, B4GALT2, BACH1, BAG1, BAK1, BARD1, BAX, BBX, BCAR1, BCL10, BCL2, BCL2L11, BCOR, BCS1L, BET1L, BHLHE40, BHLHE41, BIK, BIRC3, BLVRB, BMS1, BNIP3, BNIP3L, BOP1, BRCA1, BRD3, BRD9, BRMS1, BSG, BTG1, BYSL, BZW2, COXFA4L3, DEPP1, FAM216A, PARPBP, RESF1, RGCC, RIOX1, RITA1, SELENOH, TIGAR
Column: aging-12-103626-s002..xlsx-Supplementary_Table_1-Supplementary_Table_1_A_total_of_1694_hypoxia-related_genes_HRGs_collected_from_the_Molecular_Signatures_Database_MSigDB
Caption: gene sets were selected as HRGs with the following keywords: hypoxia AND Homo sapiens (**Supplementary Table 1**)

Genes (168): ADISSP, ARLN, AUNIP, C19orf53, C1QBP, C1orf35, C2CD2, C3, C3orf52, CA12, CA2, CA9, CACNA1H, CACYBP, CAD, CADM1, CALM1, CANX, CAPG, CAPN1, CAPN5, CARS1, CASP6, CAV1, CAV2, CBR3, CBX6, CC2D1A, CCDC86, CCL19, CCL2, CCN2, CCNA2, CCND1, CCND2, CCND3, CCNE1, CCNE2, CCNF, CCNG2, CCNH, CCNI, CCNJL, CCR2, CCSAP, CCT3, CD109, CD164, CD276, CD28, CD2BP2, CD34, CD44, CD48, CD55, CD59, CD79A, CD9, CD93, CD99, CDC20, CDC23, CDC25B, CDC34, CDC42, CDC42EP2, CDC42EP3, CDC6, CDC7, CDCA4, CDCP1, CDHR1, CDK1, CDK19, CDK8, CDKN1A, CDKN1B, CDKN1C, CDKN2C, CDV3, CEBPA, CEBPB, CEBPD, CELF2, CENPA, CENPF, CENPN, CEP83, CFD, CH25H, CHAF1A, CHCHD2, CHEK2, CHIC2, CHKA, CHN2, CHPT1, CHUK, CIAO1, CIART, CIDEB, CISD1, CITED2, CKAP4, CKB, CLDN15, CLDN3, CLDN4, CLEC4E, CLK3, CLMB, CLPB, CNIH4, CNNM4, COA3, COL12A1, COL15A1, COL3A1, COL4A5, COL5A1, COL7A1, COPA, COQ2, CORO1A, CORO1B, CORO1C, CP, CPD, CPN2, CPNE1, CREBBP, CRLF1, CRYAB, CSDE1, CSE1L, CSF1, CSF3, CSGALNACT1, CSNK1A1, CSNK1D, CSRNP1, CSRP2, CTH, CTNS, CTPS1, CTSL, CTSO, CTTN, CUL2, FIRRM, HDHD5, HILPDA, ILRUN, MRGBP, MSANTD3, MTCL1, MTNAP1, NOCT, NREP, OSER1, POLR1G, RMC1, SPDL1, TCIM, TIMM21, TMEM248, TMEM259, TSLIG2
Column: aging-12-103626-s002..xlsx-Supplementary_Table_1-Unnamed_1
Caption: gene sets were selected as HRGs with the following keywords: hypoxia AND Homo sapiens (**Supplementary Table 1**)

Genes (165): ADGRE2, CCN1, CUTC, CXCL1, CXCL10, CXCL12, CXCL2, CXCL5, CXCL6, CXCR1, CXCR2, CXCR4, CYB561, CYB5A, CYP1B1, CYP2S1, CYP51A1, DAAM1, DAP, DBF4, DCAF6, DCTN5, DDIT3, DDIT4, DDR1, DDX11, DDX18, DDX19A, DDX19B, DDX21, DDX23, DDX39B, DDX3X, DDX41, DGCR6L, DHCR24, DHCR7, DHFR, DHRS9, DHX29, DHX35, DIDO1, DIXDC1, DKC1, DLAT, DMD, DMP1, DNA2, DNAJA1, DNAJC5, DNAJC9, DOCK2, DOK4, DOLK, DPCD, DPM2, DPP4, DPYSL2, DPYSL4, DSC2, DST, DTNA, DTX3L, DUSP1, DUSP14, DUSP2, DUSP3, DUSP4, DYRK1B, DZIP3, E4F1, EBNA1BP2, EBP, EBPL, ECE1, ECE2, EDN1, EDN2, EEF1A1, EEF1E1, EFNA1, EFNA3, EGFR, EGLN1, EGLN2, EGLN3, EGR1, EHD2, EHF, EI24, EIF1AX, EIF1B, EIF2AK2, EIF2B3, EIF2S1, EIF2S2, EIF4B, EIF5A, ELF3, ELK1, ELL2, ELMO1, ELMO2, ELOB, ELOC, ELOVL1, ELOVL6, EMG1, ENG, ENO1, ENO2, ENOSF1, ENPP1, ENPP2, ENTREP1, EP300, EPAS1, EPO, EPRS1, EPS15, ERCC6L, ERGIC1, ERICH1, ERO1A, ERRFI1, ESPN, ESR1, ETF1, ETS1, EVI2A, EVI2B, EWSR1, EXO1, EXOSC1, EXOSC2, EXOSC4, EXOSC8, F2R, F3, FABP6, FAM110C, FAM117B, FAM13A, FAM162A, FAM86B1, FANCG, FANCI, FASN, FASTKD5, FBLN5, FBXO17, FBXO32, FBXO42, FBXO5, FBXO8, FEN1, FERMT1, FERMT2, FEZ1, LRATD1, MCRIP1, PIMREG, RIPOR2, TIMCC, TLCD3A
Column: aging-12-103626-s002..xlsx-Supplementary_Table_1-Unnamed_2
Caption: gene sets were selected as HRGs with the following keywords: hypoxia AND Homo sapiens (**Supplementary Table 1**)

Genes (167): ADGRG1, ARHGAP45, COLGALT1, FGB, FGD6, FGF2, FGF3, FHL2, FKBP4, FLAD1, FLI1, FLNB, FLT1, FLT3LG, FN1, FOS, FOSL2, FOXD1, FOXG1, FOXO3, FRRS1, FRZB, FST, FTH1, FTL, FUS, FXN, FYN, FZD1, G3BP1, G3BP2, GABBR2, GADD45A, GADD45B, GADD45G, GAL3ST1, GALR2, GAPDH, GART, GAS2L1, GBE1, GCH1, GCSH, GDF15, GDPD3, GEMIN2, GEMIN6, GIMAP1, GIMAP7, GINS1, GINS2, GINS3, GJA1, GK3, GLRX, GLRX2, GLUD2, GLYR1, GM2A, GMFB, GMNN, GNA13, GNPDA1, GOSR2, GOT2, GPATCH2, GPATCH8, GPD1L, GPI, GPN3, GPR146, GPR35, GPR37, GPR39, GPR87, GPRC5A, GPRC5C, GPRIN3, GPS1, GPX3, GRB10, GRHPR, GRSF1, GRWD1, GSPT2, GSS, GSTA1, GSTA4, GTF2E1, GTF2E2, GTPBP2, GTPBP4, GULP1, GXYLT1, GYG1, GYPC, GYS1, GZF1, H2AC6, H2AJ, H2AX, H3-3B, HAUS2, HAX1, HBEGF, HCFC1R1, HDAC5, HDAC9, HEATR1, HEATR3, HEMGN, HERPUD1, HES2, HES6, HEY1, HGF, HHEX, HIC1, HIF1A, HIF1AN, HIF3A, HIGD1A, HIRIP3, HJURP, HK1, HK2, HLA-DOB, HLA-DRB1, HLF, HMBS, HMG20B, HMGA1, HMGA2, HMGCL, HMOX1, HNRNPA0, HNRNPA1, HNRNPC, HNRNPD, HNRNPDL, HNRNPH1, HNRNPU, HOMER1, HOOK2, HOXA4, HOXA5, HOXB9, HOXD9, HPSE, HRAS, HSF1, HSP90AA1, HSP90B1, HSPA12B, HSPA1A, HSPA1B, HSPA2, HSPA4, HSPA5, HSPD1, HSPH1, HYOU1, IARS1, ICAM1, ICAM2, POFUT4, SLC52A2
Column: aging-12-103626-s002..xlsx-Supplementary_Table_1-Unnamed_3
Caption: gene sets were selected as HRGs with the following keywords: hypoxia AND Homo sapiens (**Supplementary Table 1**)

Genes (162): AJUBA, AREL1, CEMIP, CXCL8, HACL2, ID1, ID3, IDE, IDH3A, IER3, IFI16, IFI30, IFNGR1, IFRD1, IGF2, IGF2BP2, IGFBP1, IGFBP2, IGFBP3, IGFBP4, IGFBP5, IGFBP7, IKBIP, IKZF1, IL13, IL13RA1, IL16, IL18, IL18R1, IL1A, IL1RAP, IL6, IL9R, ILF3, IMMP2L, IMP3, IMPACT, INHA, INHBB, INPP5D, INSIG1, INSIG2, IPO4, IRAG2, IRF2BPL, IRF8, IRX1, IRX2, ISCU, ISG15, ISG20, IST1, ITGA11, ITGA6, ITGAE, ITGB4, ITM2A, ITPK1, ITPR1, JAG1, JAK2, JMJD1C, JMJD6, JUN, JUNB, KBTBD2, KCMF1, KCNB1, KCNK1, KCNK2, KCNMA1, KCP, KCTD11, KDELR2, KDELR3, KDM2B, KDM3A, KDM4B, KDM4C, KHDRBS3, KIAA0930, KIAA2013, KIF21B, KIF23, KIF2C, KIF4A, KIF5A, KLC2, KLF10, KLF4, KLF6, KLF7, KLHDC1, KLHL2, KLHL24, KLHL36, KPNA1, KPNA2, KPNA4, KPNB1, KREMEN1, KRT15, KRT17, KRT19, KRT7, L1CAM, LAMA5, LAMB3, LAMC1, LAMC2, LAMP2, LARP4, LARP6, LARS2, LCORL, LCP1, LDHA, LDLR, LETM1, LGALS1, LGALSL, LHX9, LIMCH1, LIMD1, LIN28B, LLGL1, LMNB2, LMO2, LMO7, LNPEP, LOX, LOXL1, LOXL2, LPCAT3, LPIN1, LPL, LRP1, LRP5, LRP8, LRRC59, LSM3, LSR, LSS, LXN, LZTR1, MAD2L1, MAFB, MAFF, MAGT1, MANSC1, MAOA, MAP1LC3B, MAP2K3, MAP2K6, MAP3K1, MAP3K11, MAP3K14, PALD1, PCLAF, PUM3, RUBCNL, VWA8
Column: aging-12-103626-s002..xlsx-Supplementary_Table_1-Unnamed_4
Caption: gene sets were selected as HRGs with the following keywords: hypoxia AND Homo sapiens (**Supplementary Table 1**)

Genes (165): COXFA4L2, EEF1AKMT3, FFAR4, KMT2E, MAPK1, MAPK14, MAPK7, MAPK8, MAPKAPK2, MAPT, MARCKS, MAT2A, MAZ, MBOAT2, MCFD2, MCL1, MCM10, MCM2, MCM3, MCM4, MCM5, MCM6, MDK, MDM2, ME2, MED10, MED6, MELK, MERTK, MEST, MET, METTL22, METTL2B, MFGE8, MFN2, MGAT2, MGAT4B, MIF, MINK1, MINPP1, MKNK2, MLF1, MLLT10, MMP1, MMP13, MMP3, MMP8, MMUT, MNAT1, MNS1, MOAP1, MOGS, MPHOSPH9, MPP2, MRPL14, MRPL40, MRPL41, MRPL46, MRPL53, MRPS12, MRPS34, MRPS6, MRTO4, MSMO1, MT1A, MT2A, MTCP1, MTERF3, MTFP1, MTHFD1, MTHFD2, MTX1, MUC1, MUC3B, MVD, MVK, MXI1, MYC, MYH9, MYOD1, NADSYN1, NAMPT, NAP1L1, NAPA, NARS1, NARS2, NASP, NAT10, NAV1, NCAPD3, NCAPG2, NCBP2, NCLN, NCS1, NDE1, NDRG1, NDRG2, NDUFAF4, NDUFB8, NDUFS6, NECAP2, NEDD4L, NEDD9, NEFL, NEK1, NEK4, NEK6, NETO2, NFIC, NFIL3, NFKB1, NFKBIA, NFKBIE, NIF3L1, NIP7, NIT1, NKX3-2, NLE1, NME1, NMT1, NMU, NNMT, NOL11, NOL12, NOL3, NOLC1, NOP16, NOP56, NOP58, NOS2, NOTCH1, NPEPPS, NPTX1, NQO1, NR2F6, NR3C1, NRCAM, NRN1, NRP2, NSDHL, NSL1, NT5E, NTMT1, NUCKS1, NUCLEOLIN, NUDT15, NUDT3, NUP160, NUP188, NUP205, NUP43, NUP85, NUP98, NUPR1, NUSAP1, NVL, OAS2, OBSL1, ODC1, OGDH, OGT, OIP5, OLFML2A, OPN3, TLNRD1
Column: aging-12-103626-s002..xlsx-Supplementary_Table_1-Unnamed_5
Caption: gene sets were selected as HRGs with the following keywords: hypoxia AND Homo sapiens (**Supplementary Table 1**)

Genes (168): CAVIN3, GATB, ORAI3, ORC6, ORMDL1, OSMR, OSTF1, OSTM1, P4HA1, P4HA2, P4HB, PA2G4, PAFAH1B3, PAIP1, PAK1IP1, PAM, PARM1, PARP1, PARP2, PBK, PBXIP1, PCYT1B, PCYT2, PDCD2, PDGFA, PDGFB, PDGFC, PDGFRL, PDK1, PDLIM4, PDLIM5, PDRG1, PDSS1, PDXP, PDZK1, PEA15, PECR, PER3, PEX13, PEX26, PFAS, PFDN1, PFKFB3, PFKFB4, PFKL, PFKP, PGAM1, PGAP1, PGF, PGK1, PGM1, PGM3, PGRMC2, PHB1, PHC2, PHLDA1, PHLDA2, PI4K2A, PIGU, PIK3IP1, PIK3R3, PIM1, PIM2, PIM3, PIN4, PINK1, PIP4K2B, PJA2, PKD1, PKM, PKMYT1, PKP2, PLA2G4A, PLAC8, PLAGL2, PLAU, PLAUR, PLCD1, PLEK, PLEKHA2, PLEKHG3, PLIN2, PLK2, PLOD1, PLOD2, PLOD3, PLXNA1, PNO1, PNRC1, POLA2, POLD1, POLD2, POLE2, POLR2D, POLR2L, POLR3E, POLR3G, POLR3K, POMT2, POP5, POP7, POU6F1, PPARD, PPARGC1B, PPAT, PPFIA4, PPIA, PPID, PPIF, PPL, PPME1, PPP1CB, PPP1R11, PPP1R15A, PPP1R3B, PPP1R3C, PPP1R9B, PPP2R5D, PPP4R1, PPRC1, PPT1, PRC1, PRDM2, PRDX5, PRDX6, PRKCA, PRKG2, PRMT5, PRMT7, PRODH, PRP4K, PRPF19, PRPS1, PRPSAP1, PSEN2, PSMA1, PSMA2, PSMA3, PSMA4, PSMA5, PSMA6, PSMA7, PSMA8, PSMB1, PSMB10, PSMB11, PSMB2, PSMB3, PSMB4, PSMB5, PSMB6, PSMB7, PSMB8, PSMB9, PSMC1, PSMC2, PSMC3, PSMC3IP, PSMC4, PSMC5, PSMC6, PSMD1, PSMD10, PSMD11, PSMD12, PSMD13, PSMD14, PSMD2
Column: aging-12-103626-s002..xlsx-Supplementary_Table_1-Unnamed_6
Caption: gene sets were selected as HRGs with the following keywords: hypoxia AND Homo sapiens (**Supplementary Table 1**)

Genes (165): CAVIN1, COA7, HACD3, PSMD3, PSMD4, PSMD5, PSMD6, PSMD7, PSMD8, PSMD9, PSME1, PSME2, PSME3, PSME4, PSMF1, PSMG1, PTBP1, PTBP3, PTER, PTGER4, PTGFRN, PTGS2, PTP4A2, PTPN12, PTPRC, PTPRO, PUS1, PVR, PWP2, PXDN, PYCR3, PYGL, QRSL1, QSOX1, RAB14, RAB20, RAB35, RABGEF1, RACGAP1, RAD23B, RAD51, RAD51AP1, RAD54B, RALGDS, RAMP3, RAN, RANBP1, RANGAP1, RAPGEF2, RARS1, RASA4, RASGRP1, RASL12, RB1, RBCK1, RBKS, RBM12, RBM28, RBM3, RBPJ, RBPJL, RBX1, RCAN1, RCC2, RCL1, RDH14, REEP1, RER1, RET, RFC2, RFC3, RFC5, RFX3, RGPD4, RGS4, RGS5, RHBDD3, RHOBTB1, RHOC, RHOF, RHOH, RIOK1, RIOK3, RIPK4, RLF, RNASE4, RNASEH1, RND1, RND3, RNF114, RNF126, RNF14, RNF146, RNF19A, RNF24, RNPS1, RORA, RP1, RPA1, RPL10, RPL12, RPL21, RPL22, RPL29, RPL30, RPL39L, RPL5, RPL9, RPLP0, RPN2, RPP25, RPP30, RPP40, RPS27A, RPS27L, RPS3, RPS6KA5, RRAGD, RRM1, RRM2, RRP1, RRP15, RRP1B, RRP9, RRS1, RSAD1, RSL24D1, RUVBL1, RUVBL2, RWDD3, RYBP, S100A10, S100A13, S100A2, S100A3, S100A4, S100A6, S100A8, SACS, SAMD4A, SAMSN1, SAP30, SAP30BP, SAR1B, SAT1, SCAF11, SCAMP4, SCARB1, SCARB2, SCD, SCLY, SCNN1B, SCYL2, SDC4, SDCBP, SDF2L1, SEC14L2, SEC23IP, SEH1L, SELENBP1, SEM1, SERBP1, SERGEF, SERP1, SERPINB8
Column: aging-12-103626-s002..xlsx-Supplementary_Table_1-Unnamed_7
Caption: gene sets were selected as HRGs with the following keywords: hypoxia AND Homo sapiens (**Supplementary Table 1**)

Genes (166): ELOB, ELOC, SERPINE1, SERTAD1, SERTAD2, SESN2, SET, SETX, SFXN3, SGCE, SGK1, SGPL1, SH2D1A, SH3BGRL3, SH3BP4, SH3GL3, SH3YL1, SHB, SHCBP1, SHMT2, SIAH2, SIK1, SIK3, SIKE1, SIPA1, SIRPA, SIRT2, SIX4, SKIL, SKP2, SLA, SLC11A2, SLC12A1, SLC16A1, SLC16A3, SLC19A1, SLC19A2, SLC1A4, SLC1A5, SLC20A1, SLC24A3, SLC25A10, SLC25A15, SLC25A20, SLC25A44, SLC27A3, SLC29A1, SLC2A1, SLC2A3, SLC30A1, SLC30A9, SLC35B1, SLC35C1, SLC35E1, SLC39A14, SLC3A2, SLC41A2, SLC5A6, SLC6A8, SLC7A1, SLC7A11, SLC7A5, SLC7A6, SLCO1B3, SLCO3A1, SLCO4A1, SLIRP, SLPI, SMG1, SMOX, SNAPC5, SNRNP40, SNRPA1, SNRPD1, SNRPD3, SNTA1, SNX10, SNX24, SNX4, SNX9, SOAT1, SOBP, SOCS2, SOD2, SORL1, SORT1, SOX9, SPAG1, SPAG4, SPAG7, SPAG9, SPATA20, SPATS2L, SPDEF, SPG21, SPINK1, SPOCK1, SPP1, SPRY1, SPRY2, SPRYD3, SQLE, SQOR, SRA1, SRCAP, SRD5A3, SRGN, SRM, SRPRA, SRPX, SRRM2, SRRT, SRSF1, SRSF2, SRSF5, SRSF7, SRSF9, SSH1, ST3GAL4, STAMBP, STARD4, STAU1, STBD1, STC1, STC2, STEAP3, STIL, STIP1, STK4, STMN1, STOM, STOX1, STX3, STXBP2, SUCLG2, SUMO1, SUMO3, SYF2, SYNC, SYNE1, SYNPO2, SYNRG, SYT13, SYTL3, TAF1, TAF1D, TAF9B, TAGLN, TANC2, TARDBP, TC2N, TCEA3, TEAD4, TEK, TELO2, TES, TF, TFAM, TFAP2C, TFF3, TFG, TFPI2, TFRC, TGFA, TGFB1, TGFB3
Column: aging-12-103626-s002..xlsx-Supplementary_Table_1-Unnamed_8
Caption: gene sets were selected as HRGs with the following keywords: hypoxia AND Homo sapiens (**Supplementary Table 1**)

Genes (168): BUD23, CCN4, CCN5, CDC50A, CDC50B, GET1, GFUS, PEDS1, RXYLT1, TCEAL9, TGFBI, TGIF1, TGM2, TH, THAP8, THBD, TIAM2, TIMM9, TIMP1, TIPARP, TIPIN, TK2, TLR2, TM4SF1, TM4SF19, TMBIM6, TMEFF1, TMEM205, TMEM33, TMEM38A, TMEM45A, TMEM50B, TMEM51, TMEM65, TMPRSS11D, TMSB4X, TMTC3, TNC, TNFAIP8, TNFSF9, TNIP1, TNRC6A, TNS4, TOE1, TOMM20, TOMM22, TOMM40, TOP3A, TOR3A, TP53, TP53INP1, TPBG, TPD52L2, TPI1, TPM1, TPX2, TRA2A, TRAF3IP2, TRAF3IP3, TRAF6, TRAPPC1, TRAPPC10, TRAPPC2L, TRERF1, TRIM21, TRIM8, TRIOBP, TRIP13, TRMT5, TRNAU1AP, TRPS1, TSC22D3, TSEN2, TSFM, TSHZ1, TSKU, TSLP, TSNAX, TSR1, TTC23, TTLL3, TTLL4, TTR, TUBA1B, TUBB4B, TUBG1, TUBGCP4, TXN, TXNIP, TXNL1, TYMS, UACA, UBA52, UBB, UBC, UBE2D1, UBE2D2, UBE2D3, UBE2E1, UBE2H, UBE2I, UBE2O, UBE2S, UBE4B, UBIAD1, UBL7, UCHL5, UFM1, UGCG, UGP2, UMPS, UPK1A, UPP1, URB1, URB2, USP1, USP19, USP39, USP42, USP46, USP47, USP9X, UTP14A, UTP20, VANGL2, VAPB, VARS1, VEGFA, VEGFC, VEZT, VHL, VIM, VLDLR, VRK1, VWA1, WAPL, WDR12, WDR4, WDR54, WDR74, WDR77, WHAMM, WIPF2, WSB1, WSB2, WTIP, XBP1, XPNPEP1, XPO5, XRCC5, XRCC6, YAP1, YARS1, YEATS2, YIPF5, YPEL1, YPEL5, YWHAG, YWHAZ, ZBTB14, ZBTB20, ZBTB25, ZBTB47, ZBTB8B, ZC3H12A, ZCCHC3, ZFP36, ZFP36L1
Column: aging-12-103626-s002..xlsx-Supplementary_Table_1-Unnamed_9
Caption: gene sets were selected as HRGs with the following keywords: hypoxia AND Homo sapiens (**Supplementary Table 1**)

Genes (14): NOAZFP, ZFP91, ZGPAT, ZMPSTE24, ZMYND8, ZNF143, ZNF292, ZNF395, ZNF398, ZNF469, ZNF654, ZSCAN18, ZWILCH, ZWINT
Column: aging-12-103626-s002..xlsx-Supplementary_Table_1-Unnamed_10
Caption: gene sets were selected as HRGs with the following keywords: hypoxia AND Homo sapiens (**Supplementary Table 1**)

Paper: PMC7521504
